Paper: PMC12494647 (part 2 of 8)
Source: Rummagene, which extracts columns of genes from supplementary tables. Genes are given as human symbols even where the study used another organism, and not in the table's order.

Column: 10519_2025_10233_MOESM1_ESM.xlsx-S5_own_bw-Unnamed_1
Genes (1700): CSGALNACT2 KLK13 MAP2K3 TGFBR3 MXRA7 SCARF1 VNN2 RFK CD58 GLRX3 TF TFF1 PDCD6 CBR1 IL20RA SEMA4A SORD POR FLRT3 SOD3 MAPKAPK2 GBP2 PGLYRP1 FAM3D GATM PLA2R1 EPHB1 TLR1 SELPLG IGDCC4 NMB TPI1 ITIH2 GSTM4 LTF FSTL4 ADH1C HAVCR2 TIE1 RMDN1 S100A9 SMPDL3A SHBG SERPIND1 FYN SLITRK6 CPXM1 EREG CBLN1 APOA5 CD160 ANTXR2 VSIR CTRB2 COL18A1 MAPK3 IFI16 ZFAND1 SRA1 TPSB2 COL6A2 VTN NID1 CRAT GMPR CELA2A CAMK2D FAM162A TK2 HGD NEO1 ITLN1 RAB22A TFRC NPW HINT1 RPE IDH1 CCL23 LGR4 GRAP2 SNPH GCDH AGT PSMB4 ENGASE NAGLU GGH LAMC2 IBSP ADK PPA1 ACAT2 CDON SEMA4D CNTN4 PDGFC HAGH EMILIN3 MYBPC1 LGALS8 REN IDUA SNAP29 PLCG1 NCAM1 DNAJB14 RCN1 BPGM ALDOC GDI2 SEC22A TREM2 CTRB1 CBR3 RALB BMP1 SIGLEC12 CFL2 CCS PTGFRN TSTD1 ESM1 PPIE S100A16 CA3 TNFAIP8 ARL4D AZGP1 SIAE NFKB1 TMEM132D IL5RA DPP7 IGLL1 ACY1 CREG1 BMP7 PECR MYO6 INHBB SPP1 CHCHD10 CR1 KDR SPINT2 HEXIM1 POSTN MANF NRP2 CLEC4C CPB2 ST13 APEX1 PCSK1 NT5C DNER NADK GAA HBQ1 ENG DECR1 LYPLAL1 HSPG2 DOK2 PLEKHA1 ELMO1 FTCD TMEM132B RAD23B FGFR3 ADI1 SMOC2 SHMT1 NPL AGRP KLK14 MAN1C1 TGM3 RAB2B SV2A IFNL3 ADAMTS13 IGFBP1 RRAS2 KLRB1 FBLN5 C1QTNF3 KREMEN1 CD163 MCEE DSG2 ADA2 ACP5 NT5C2 CEACAM8 SAA1 SOSTDC1 GM2A SHH GHR LMAN2 PGP MGAT2 LIFR IGFBP6 ACP1 SPINT1 PLAU FAIM EGLN1 PRSS3 PTPRJ COLGALT1 DNAJB11 SLITRK3 DNAJA4 CPB1 RSPO3 HSPH1 POGLUT1 ACSF2 PRDX3 AFM HDGF ACE LGALS4 MOB1A CNTN1 ANXA2 ACAA1 ENTPD6 IGFBP7 TNFRSF6B SPOCK2 GSTM1 GGPS1 B3GNT8 SNCA GOLM1 FKBP7 ECH1 HHIP BTC CERT1 HNRNPAB NLGN2 B3GNT2 CCDC126 CCDC134 FOXO3 FAP TLL1 CCL16 FH TGFBI PROS1 BIN1 PNP LRP4 CA6 STIM1 KRT1 SIGLEC7 C5 F11 STAMBPL1 POFUT3 TMEFF1 GRHPR ALPG QSOX2 ACADVL TXNDC5 WWOX COL9A1 PZP ASRGL1 HMOX1 LGALS3 LYPD3 SEPSECS ITIH3 TRIO CD5L ARF4 ERO1B PMM2 OMG NPTX2 ERAP2 TWF1 DBI IDI2 CHGA S100A6 SNUPN HDHD2 TREM1 EFEMP1 SPHK2 DLK2 THSD1 PCSK7 CNTN5 HPCAL1 SEMA6B FCRL6 SERPINA4 NNMT LRRC15 AGFG1 CLIC5 IGSF8 APOC1 DCTD GPCPD1 IL10RB XCL2 NRP1 ACOT13 ECI2 CFHR2 LILRB3 APOL3 SCGB3A1 NCR1 TNFRSF17 SLPI ST6GALNAC6 LBP PCOLCE2 PBRM1 SF3B4 DTYMK SRL MLYCD OGN CD14 REG1A SLITRK5 LCN1 MFGE8 LGMN PLXDC2 LRIG3 LIPN GUCA2B APLP2 SLAMF6 ARPC1B CSRP1 MTPAP JAG1 MPPED2 MYOC ARFIP1 MIA BPNT1 CYRIB F7 WIF1 MESD NPNT CST5 PSG5 MFNG RRM2B NQO2 GLYAT FLT4 DEF6 IDO1 XRCC4 NPTX1 YEATS4 TMEM9 FCGR2B AIF1L THBS4 MMP2 MGAT1 SMAP1 ACADM MATN3 HPSE PC PEAR1 PMM1 PCNP CLPS QPCT SEMA3E TNFAIP6 SELE IFIT3 BOC SLITRK1 PLTP SIRT3 UNC5C ASIP MMP12 CNTNAP2 CXCL1 TNFRSF19 LILRB5 GALNT13 IL33R NAGK PPP1R14A PRCP RELT PLEKHA7 AMBP GXYLT1 LRRTM2 SLIT2 MTRF1L SPINK7 LYZ PEBP1 STX8 CTSO RETN TREML2 NIT2 PLOD3 RIPK2 MAX LEFTY2 ST8SIA6 CCL15 LRP8 GPC6 EPHB6 LILRA2 C6 IRAK4 CRHBP NTN1 TNFSF15 CCDC80 RPS6KA1 ENO3 NCAM2 SFRP1 MDGA1 CRISPLD2 UNC45A PHPT1 HADH CROT STARD5 UGT1A6 ALCAM FABP2 TG NOTCH3 FLRT2 PDIA5 RSPO4 C1QC LAP3 AKR1C4 CXCL6 TIMP3 CHST9 SYT11 DDC LILRA6 GDF7 BST1 EGFR MGP LRP11 CNTFR TESC SH3BGRL2 FGFRL1 BPIFA2 UBE2F LCP1 PSME1 LDHA JUND GCKR IFNAR1 SPINK6 PSG9 FBP2 GORAB SMAD1 FAH SCG3 DCLK1 SMOC1 CFH CD46 RGMA GSTP1 F5 DUSP28 SRGN DOC2B AMY2A SEMA5A SERPINA10 CXCL10 HS6ST1 ENPP6 VAV1 MDK MRE11 ALAD S100A2 S100A4 BPHL POLM SCO2 TNFRSF11B CALCB CADM1 ROBO1 HDHD3 SERPINA9 TMEM190 BMPER SFRP4 MINPP1 GSS VAT1 COL3A1 MET SPINK4 BCHE PNKP C7 GLCE SIGLEC9 STAT3 SIGLEC6 APOA4 GSN CPOX VWA1 ESS2 CALCOCO2 LRIG1 IGFALS EGFLAM PTPN9 POLI FGF23 LIMA1 NFASC GCA SIGLEC14 TPSAB1 TIMP2 SWAP70 IL18RAP IGFLR1 CD33 UNC5D CDCP1 AP2A2 SPARCL1 ATOX1 REG1B ECM1 IL2RB CST4 PSAP LILRB2 CCL27 CST3 PSG7 CBLN4 CCL4L1 PGM1 GFRA1 ECI1 OLA1 OLR1 B4GALT6 ARG1 PPP2R5A IGFBP3 ST3GAL6 TXNDC12 GC FCRL3 B4GALT2 UGDH CCN4 SDF2 SIGLEC5 NAE1 NDST1 TPST2 AKR1B1 ANXA1 NECTIN2 CASP3 CHI3L2 IL36R SPON2 ENTPD1 COLEC11 A1BG PLAUR POFUT1 CLSTN1 INSR NT5DC3 TCN1 C1QTNF5 FLII OAS1 PPIL1 CILP2 VEGFA LGR5 IL7R MX1 NT5C3A CD300A NMT2 CA10 ERLEC1 GAPDH RNPEP RAP1GDS1 TAX1BP3 SORCS1 HBZ NTN4 CHST11 COL2A1 TAGLN EVL EPO AOC1 SECTM1 TP53I3 RNASE2 CDH17 ADSS1 LAG3 CMPK1 CA1 PREP AKR1C3 NRXN3 LCT HMBS GMDS BCAT2 IL12RB1 SNX1 NHEJ1 RECQL PRSS1 BID ACBD7 ITIH5 AP1G2 ASF1A GREM2 PIANP PLXNA1 DNAJC30 APMAP PMVK CHST4 SEMA4C IL17RD ITIH1 PLA2G12B YWHAE KYAT3 LYN GLUL FOLH1 IVD S100A12 GSTT1 HTN3 ADAM23 ASAH2 VWA2 SOST CSK SERPINB8 B4GALT1 PPP1R1A DLL1 OPCML DKK3 ANKRD27 CREB3L4 ATF6 A2M CLN5 RNASE4 LCN2 SARS2 TIMD4 PRXL2A CASS4 QPCTL PLA2G7 TXNDC15 GNPNAT1 KIAA2013 MFAP4 ARHGAP25 GSTA1 CPQ IL15RA NSF SCUBE1 DAPP1 TMEM132C FCN2 SERPINB4 IGF1R ANXA11 PSMD9 THYN1 FOLR2 MAPRE2 PRG3 IL17B PRSS27 ADAMTS5 C1orf56 ALOX15B BCL10 MAP2K1 PPIC CST1 GLRX SUMO3 PGLYRP3 HSPB1 AKR1A1 SAT2 FAM3B SH3BGRL3 HAPLN4 DUT CR2 CHI3L1 PDLIM1 APOBEC3G ANGPT1 LY75 GALNT3 WFDC1 PFKM GNPDA1 UBASH3B NTRK2 OLFM3 MANSC4 VWF LUM ROR1 NTNG1 ADIPOQ MMP19 ENPP2 GPNMB CPLX1 SERPINA12 CRABP2 CAT IGSF3 SERPINA1 ZYX CTSF CETN3 EPHA5 SDSL HEXIM2 CNN1 MPST APOE MATN2 CHKB INPP5B MPO CD36 PTGR3 DSCAM IL6R GFRAL SPINK2 BCAN CFHR4 ENPP5 CRIPTO BOLA1 CA13 NT5E TNR VWC2 PKDCC XXYLT1 ADH5 SEMA3G CCL3L1 TGM2 KRT20 C1S MMP13 CRTAC1 NDE1 AKR7A3 PNLIPRP1 NEGR1 FGL1 TRIM3 IL1RAP SCUBE3 FGFBP3 NECTIN4 RNASE6 HK2 SPINK1 CFHR1 ITIH4 TEC CST7 INHBA ARSA CD72 CRYGD CD4 C1orf198 CRADD TCL1A ARHGAP45 POGLUT3 CYTL1 H6PD CCL28 MAPK8 ALDH6A1 CNPY3 HEBP1 IL2RA DHX58 CFI LGALS2 MTMR6 TPP1 CLEC3B CFHR5 XPNPEP1 EGF NRCAM STX1A CAMP HOMER2 IFNLR1 CTSZ TBCE HS3ST3B1 ALDH1A1 AGRN PIGR DARS1 FAM171B CA11 CX3CL1 CXCL9 ACYP2 ITGA2 H1-10 PTHLH IHH CCL8 IFNGR2 RIDA LANCL1 ARSB ARG2 TIGIT OAF ISG15 CD86 DPEP2 FABP4 TES CXCL16 GALNT16 MANEA PI3 PDXK PRSS22 SELL CARHSP1 AP4M1 CCL19 CST2 NOTCH1 PTPRU ATXN3 MARK3 TIRAP RBP7 PKP2 ISLR2 HPGDS DLK1 MIF RAB6B CRLF1 AGAP2 CD300C RTN4R REG3A CNP UCMA S100A14 SELENOW GIP DKK1 HSP90B1 MSMP COL28A1 ACADSB CSF1R CCL14 SPOCK3 EPHB4 TNFRSF1A GMPR2 C1QL1 NME4 PPA2 CHGB IDI1 SERPINA3 EHBP1 SCGN HTATIP2 FER KLB GUK1 ANGPTL3 PLEK SEPTIN11 MCL1 DNAJB4 IMPA1 CCL11 HSF1 PENK MTHFD2 CHMP2B CTSS COL6A3 GBP1 HIBCH B4GALT7 CCL18 EFNA3 NMT1 CST6 RET CNRIP1 MAPK13 UPP1 KIAA1549L SRI NUDT2 IL12B IL22 ERBB3 ISOC1 DDOST CAPN2 PXYLP1 PCBD1 ALDH3A1 MDH1 RRBP1 KYNU GNRH2 CRYBB1 ACP6 MAPK9 LILRA5 CD7 NMRAL1 GNLY ESD SH3BP2 CARD9 TMEM132A RAD51D CYB5A CDNF FCER2 TYRO3 APOA1 PDGFD RSPO1 CPZ CCL17 PRSS57 FCRL1 PLA2G2A VEGFC NAP1L4 CLMP GZMB MANSC1 UXS1 MLN ENPP7 SULT2A1 NT5C3B HMGCS2 COLEC12 PDK1 RTN4IP1 PLXND1 SH3GLB2 PPFIA1 GZMK PARP1 SAA2 TNFRSF1B CYB5D2 ART4 CCL22 GSTZ1 EIF2B1 ACVRL1 DDT PRPSAP1 SMPD1 CPN2 CEL F2 WFIKKN1 TLR3 FCMR SERPINB13 MMP1 ASPN CRISP2 SIRPB1 MTHFD1 DARS2 LDHC CMBL GPC1 CD8A OBP2B COLEC10 SPART MDGA2 SPARC GPX7 MST1 SFTPD GUSB COL1A1 KLK11 PCDH10 CKMT1A ADGRE2 PDLIM4 MVD IGFBP5 C1R CRYZ PPCS CPA4 CTSH UBE2N PIK3CG RAB2A OLFML3 PELO FHIT ALDH2 CLEC4G PAICS FUT3 TAGLN2 SIRPA REXO2 EIF1AD ARHGEF25 MAPK12 CHAD OXT CD59 CTSV ETFA TSG101 SERPINA11 MYORG NID2 SERPINH1 SEZ6L NPTXR HGFAC ANG SDCBP2 PRTN3 CAPG MUSK GSR WFDC5 PKLR UNC5B CCN5 NBL1 SPON1 PLXNA4 RHOC VOPP1 PCSK9 GP5 WARS1 FAM151A PCDH9 EDIL3 LDHB ST3GAL1 MGAT4B ADH7 FBLN1 PSMB1 EFS ARSK MMP16 LECT2 CRELD1 KLK12 ERN1 EPHA1 SUB1 SERPINB5 EPHA4 MAN2B2 OXSM B3GALT6 METTL24 UST NETO1 PROK2 TMEM106B CHST15 GFER NDRG3 CXCL5 RTP4 CLSTN2 GZMA KPNA6 PLAT REG4 DTX3L FASN PRPSAP2 FGL2 COL10A1 KCNAB2 PCSK2 CCL21 A4GALT IL9 DAPK2 PSME2 CLEC12A ANXA4 BLVRB DLD NTF3 DEFB4A CD200R1 PDE5A LEAP2 FCGR3B MMP8 GKN2 PDCD1LG2 RNASET2 STAT6 DNAJB1 PDE4A MAP3K3 PTN AKR7A2 BPI AHSG PTGR1 EPHA2 DBNL ACAP2 CSF2RB UROS OLFM2 MSMB FCN1 CHL1 NUDT9 THBS3 PLAAT2 UBE2C ITPKA PACSIN3 ARL3 FAHD1 PYGL LSAMP FABP1 AARS1 SAR1A OSMR CPLX2 MTHFS SEMA3C SCIN KLK8 DTD2 MASP1 ADAMTSL2 GSTM3 FOXJ2 FIS1 SPINK5 NANS MRC1 F10 FUT8 VPS26A CNDP1 PRKCSH OMD THBS1 IRAG1 TAC1 PGLYRP2 BTD CD48 PPT1 HBEGF DSC2 IL27RA CRNN FKBP1B ABHD10 EDAR LPO SIGLEC1 HRG TNFSF14 MYOM2 MATN4 POMGNT2 NPPA PMEL DPEP1 TALDO1 SERPINE1 HS6ST3 SVEP1 NUCB1 BCAM GP1BA HYAL1 FBP1 PARVA TAPBPL APOL1 NSFL1C TGM4 RIGI CCL5 KLK3 REG3G EFNA5 HEXB KLK10 CPNE1 DECR2 DKKL1 AKR1D1 GREM1 CRP KNG1 F13B IGF2R PRKCA RNASE1 RNASE3 MRC2 KLK7 IRF2 PRSS8 TCN2 CDHR5 GP6 DNPH1 UBXN2B CXCL12 LEPR RBP5 TNFSF12 HMG20A ASL APOB PDCD6IP KLC1 ABLIM3 AMIGO2 SPINT3 SPHK1 FTL PLD3 G3BP1 FGG SYK DCTPP1 PSG3 MBL2 QDPR FETUB B3GLCT RBP4 ADH4 RBM17 KRT5 BTNL8 TCEA2 NOG PGM2 MAPRE1 ANGPTL1 ATRN SULT1A3 RABEPK LAYN UGT1A1 ADGRG1 CD274 PLXNC1 ZG16B AS3MT SCARF2 IL1R1 CDH5 STC1 NT5M PYY ICOSLG C4BPA RPIA TARS1 PTPRS MMP10 EPHB2 KIT CPM APRT FSTL3 FN1 PDGFRB INSL5 FCN3 LILRA4 MSR1 LRRC4B GCLM STX7 CALB2 KLKB1 ARB2A NCAN NAAA PSG4 PLXNB2 TREML1 LRP10 GRAMD1C PAM VIT MAN1A2 HP P4HB FSTL1 NAPG GABARAPL2 DPY30 TFF3 IL1RN FCRLB PCBD2 GFRA2 HSD17B14 SERPINF1 THBS2 SFTPB FOLR3 FGFR1 BPNT2 IFNGR1 WBP2 USP8 IL11RA CCL7 C1QTNF9 KL PTEN COL15A1 VTA1 MMAB SULT1C2 APCDD1 VIM ERAP1 ECHS1 GLTPD2 LYVE1 CBL PCOLCE RPN1 TMEM106A ROR2 PROC EPHA10 OLFM1 SERPING1 HTRA1 GLRX2 TNFAIP3 SERPINF2 GAS1 C1RL IRF3 APCS PRKCB AK1 MAP1LC3A CD68 PLCG2 NAXE USP15 TFF2 FAM234B ENDOU TNFRSF21 PDCD5 PCYOX1 ANXA5 EBI3 C8G ADGRF5 IL18R1 ACAN IL6ST BOLA3 AMY1A PPID APOF COL6A1 PGLS ABL2 MAGI2 RAB1A ROBO2 ICAM1 ACBD6 NQO1 PLG MMP9 THG1L C9 LRP12 PDHX GLIPR2 CLEC11A IL1R2 WFIKKN2 NLGN1 NUDT5 DEFB1 SLAMF7 BDH2 LINGO1 GRN IL16 GMFG WFDC2 RAB31 FGFBP1 LDLRAP1 CDKN1B TNFSF8 BDNF SCARA5 GLB1 ULK3 LRRC4C TFPI2 DNAJB12 IL22RA2 NAGPA CTSD SEMA6A YWHAB ICAM5 GRPEL1 CLEC1B ANGPT2 TLE5 NFU1 MCF2L LGALSL NOTUM CA12 FCGR3A CHST12 ART3 GLIPR1 UROD ESAM TNFSF13B RBP1 FAM177A1 SAA4 NCF1 LOXL3 METAP1 RAB21 CHRDL2 CD109 FAS GLO1 NPPB SERPINB1 IGLON5 AMY2B ACAT1 PF4 FAM20B NELL1 ITPA FKBP2 NTM FUT5 GPC5 BRSK2 RRM1 ENPEP LRRC32 GNPTG PIP DMKN EFNB2 FAM20A COCH PRDX6 CA8 ASPH TTL GNMT GZMM LRRTM4 CD209 ADH1A ATP1B2 UBLCP1 CD55 PTK7 TRDMT1 ARRB1 EPB41 APP DYNLL2 COMT CEMIP2 COMP FJX1 GPT DTD1 TNC ALKBH3 CTF1 SNX8 PDGFRA RGS18 ADAM22 CINP GDF15 NISCH ELANE DEFB104A MMP7 ADM2 PIP4K2A CRTAM HSPA13 IL17RA TIMP4 ADAMTSL1 CNTN2 NTRK3 LILRA3 PRMT3 PDGFRL UAP1 CCM2 A2ML1 TINAGL1 GAS6 ENTPD5 NME2 INHBC TEK SBDS LGALS3BP DPT PRSS2 VASN APOH MGAT4C LMAN2L C3 PSAPL1 CYB5R2 CCNH SELP PARK7 PXDN ENO2 MUC16 LRPAP1 DNAJC17 HGF ISCU LHB PF4V1 LY9 ICAM4 SIRPG B3GAT3 CXCL11 LARGE1 FGR FCGR2A PATE4 HAPLN1 CTSE TWSG1 CTSB PAK4 MTFR1 FGF2 CACNA2D3 RFESD PUS1 NMRK1 BPIFB1 SERPINE2 DCXR LGALS9 GSTO1 MANBA LACRT MFAP2 CD200 CLINT1 HAVCR1 RGMB RARRES2 FRZB SPATA20 PLOD2 CHIT1 CCL3 ADH6 SERPINA5 RARRES1 FMOD PSAT1 MAD1L1 CFD TXNL4B DNAJC27

Column: 10519_2025_10233_MOESM1_ESM.xlsx-S7_fetal_effects_pw-Unnamed_1
Genes (1641): LRPAP1 APOB SAR1A NT5E VWA1 CLPS LBP TNFSF13B GPC5 TLR1 TMEM106A RELT NCAN AGT PGM2 C1QTNF3 CFI PDGFRL NID1 SMPDL3A UROD SMAD1 HDHD3 GLB1 AKR1B1 HAPLN4 ENG MANSC4 F10 LYN LYVE1 RSPO1 APOL1 PSME1 COMP MIF JAG1 HAPLN1 MMP2 ATP1B2 SNX1 NTRK3 THBS3 C1orf56 TGFBR3 USP8 GP6 FLRT2 SLAMF7 SHH LYZ TNFAIP3 CX3CL1 ICOSLG RBP4 METAP1 EDIL3 S100A9 LGALS3BP TP53I3 MDGA1 PTPRJ RAB6B LRRTM2 HTN3 FCER2 SIRPG RFESD MATN2 DNAJC30 FAH IDI1 STC1 FOLR3 OLA1 VIT INSR ITGA2 DAPK2 TRIO MARK3 DARS2 FAM177A1 CD8A STARD5 GFRA2 YEATS4 SLITRK5 PSMB1 CRHBP NSFL1C WFDC5 NPPB RIPK2 SIGLEC14 PCSK9 CCL14 LGALS2 GSTM1 PDE4A LEFTY2 SEPSECS FAS UBLCP1 NQO2 PMVK STX1A FASN PNLIPRP1 GPNMB PLA2G7 PF4 SCIN FUT8 CA3 KLB PC SEZ6L MAPK3 CYRIB NMRK1 VOPP1 C4BPA TCL1A WFDC1 FGFR3 SERPINB4 S100A2 SFRP4 GHR FYN CNN1 NBL1 NUDT2 FBP2 IRAG1 EFNA5 CD59 PTGR1 TNC PLD3 F2 SPINK1 GP1BA ADGRG1 PPP1R1A SOD3 LEPR NOTUM PGLS TXNDC15 NRP2 CAPN2 CD200R1 NHEJ1 RRAS2 TSTD1 CD36 NPW MFAP2 KLK10 CPB2 TREM1 ALDH2 BRSK2 CCL19 UBE2F GSTM3 GAS1 IGF2R CTSZ FKBP7 PMM2 RAB31 THG1L GNRH2 GAS6 PDXK LDHB UCMA AMBP DBNL A1BG GRHPR MMP19 ROR2 DCXR LIMA1 RGMB HTRA1 HS3ST3B1 CAMP NRP1 AKR1D1 FCGR3A SH3BGRL2 P4HB POMGNT2 LCN2 FAM234B FCRLB CRNN GAPDH IL12B BPI SERPINB5 SERPING1 PARK7 SUMO3 NOG SERPINA9 CD7 NT5C TFF3 VASN GPC1 ENTPD1 TPST2 DOC2B KNG1 MAN1A2 MBL2 ARRB1 DEFB1 ATF6 UROS PDGFRA CD86 MTHFS NDST1 POFUT1 HSF1 HEBP1 ENDOU PGLYRP2 CST2 NISCH SAA4 PCSK2 ECI1 HBZ RPIA PRSS3 CCL18 PSAP TNFSF15 ANXA5 SOSTDC1 CCNH XXYLT1 SH3BP2 ASIP ARFIP1 PRKCA MANF SHMT1 RTN4IP1 KLC1 C7 VWF CRELD1 PPA1 PARP1 RAB2B KLK12 SIGLEC5 CST1 KREMEN1 HAVCR2 LILRB2 CXCL9 RGS18 GC F13B CSF1R CD55 ABL2 CD4 CA6 KRT1 ROBO1 HMOX1 ADSS1 PIP CA8 PKLR AMY2A OXT IGFLR1 CNTNAP2 ANXA1 ITIH1 TIRAP RSPO4 SIGLEC12 FBLN5 IL18RAP OSMR CHI3L1 BCAN EGFLAM CDH5 RHOC PLCG1 IRF3 GSTM4 SRI ARHGAP25 THBS2 ERAP1 CRAT PDIA5 FCGR3B AMY2B CLEC3B SPON2 ZYX ERN1 TIE1 CCN5 TCN1 SCARF1 CBL RBM17 UPP1 B3GNT2 CNPY3 MFAP4 PAK4 DUT GCLM IGF1R GLTPD2 VIM REXO2 TNFRSF11B MANBA CHL1 EVL EREG NECTIN4 CA1 DNAJA4 SERPINA1 KIT KYNU PTPN9 RBP7 IGSF8 IL2RA PPFIA1 ANG EPHA1 CA10 MDGA2 FAHD1 SERPINH1 EHBP1 CFD CD14 TPSB2 IGFBP7 CLEC1B PLCG2 FAM171B IL33R TREML2 EFEMP1 TIMP4 ACAT1 CD58 CRTAM TIMP3 PIP4K2A B4GALT7 SEMA6A MRE11 SPINT1 GNPDA1 PDK1 GGPS1 NTN1 NCF1 DEFB4A NMB BCAT2 MMP13 TAGLN2 MMP8 IL1R1 IL9 MDH1 SIAE ACBD7 KLK13 SERPINE1 HMG20A CRLF1 C1S TNFSF14 PCBD2 HS6ST3 TNFAIP6 VAV1 CCL7 CREB3L4 TFF2 C9 CRYZ BCHE NUDT5 FLT4 NT5M RTP4 CHI3L2 AZGP1 CD160 FIS1 KRT20 SPOCK2 MTMR6 FUT3 RRBP1 EMILIN3 ST6GALNAC6 PATE4 CCL8 COL1A1 NCAM1 WFIKKN1 OAS1 VNN2 HPSE RNASE1 CCL28 MXRA7 COLEC10 PLXNB2 NTRK2 MDK APLP2 PLA2G2A APCDD1 PHPT1 THBS1 CACNA2D3 PRCP IL7R ANGPT2 TNFRSF19 CST6 SF3B4 SYK FBLN1 ROR1 RPE TTL HDHD2 MRC1 NMRAL1 CPM DSCAM CPQ FMOD PSG7 CERT1 SFTPB CSGALNACT2 IFIT3 HEXB GPC6 COCH RPN1 LANCL1 OGN C1orf198 DCTPP1 WIF1 TXNDC12 UAP1 DNAJB4 GZMA KPNA6 ESAM TBCE LRRC4B RAP1GDS1 TMEM132B SERPINA11 CXCL11 POGLUT3 CST7 GALNT16 RNASE6 EPB41 HEXIM2 STAT3 HK2 DPEP2 MMP12 ERLEC1 ACE TCEA2 TSG101 CTSO LGR5 SIGLEC7 LRRC32 FAM3D NSF WARS1 MANSC1 CBLN1 ACOT13 PRSS27 CCL3 CEACAM8 ARL4D IRAK4 ACP6 PDLIM4 ST3GAL1 CD68 FGFR1 NT5C3A PEBP1 PTN ACAT2 APEX1 HNRNPAB FLRT3 LPO SLPI NAP1L4 MAPKAPK2 CCDC134 AKR1C3 STX7 C1QTNF5 TF FGR PDHX HSPH1 ENO2 VSIR PCDH9 ADAM23 IL1RAP LACRT TFRC CCDC80 MRC2 UGDH GSTZ1 LUM FUT5 NLGN1 CHCHD10 POLI IL17RA BPGM PLG DNAJB12 CARHSP1 FAM3B OBP2B EPHB1 LY75 VAT1 CROT REN SCARF2 SLIT2 GLUL PDCD6 TXNL4B ABHD10 PLAU INHBB PTGFRN ADAMTSL1 PCOLCE PPP1R14A SEMA3E PLAUR SULT2A1 NCAM2 QPCT ENPP2 ULK3 ARG1 SULT1A3 DMKN WFIKKN2 NIT2 FHIT C1QL1 REG1A FER LRIG1 PFKM AFM MYORG CPN2 MYO6 PLAT PLOD2 GMPR HINT1 RIDA BOC IRF2 MAN1C1 NTN4 GORAB PNKP IFNGR2 ALDH1A1 ECHS1 UGT1A1 HP EPHB6 RAB1A XCL2 RNASE2 GNPTG CD163 GUK1 APP TCN2 CCL11 COL9A1 SPINK7 HGFAC OLFML3 MAN2B2 CCDC126 SIGLEC9 APOA1 DNAJC17 BTC SLITRK3 GRAMD1C CCL16 EDAR HMBS CPA4 FTL PLEKHA7 LAMC2 APOA4 CCL3L1 CRADD WBP2 ALDOC EIF2B1 EGF MAPK12 UBE2N SEMA3G RBP5 LGALSL CHRDL2 ENTPD6 HMGCS2 SMPD1 LGALS8 COL28A1 PPIC CAT OAF AK1 AP4M1 CNP IGDCC4 PEAR1 ITIH3 CFHR5 IGSF3 ADGRE2 OLR1 TAPBPL ISLR2 NPTX1 ACP5 QSOX2 CXCL6 ITIH5 SEMA5A TESC DSC2 GXYLT1 CLMP ITPA GSR SPHK2 FKBP1B GKN2 A2M CLSTN2 IDO1 PSG5 SPARC TINAGL1 RAD23B PXYLP1 GFRA1 SEMA4A PMM1 CDNF PRKCSH PROK2 AGAP2 FAIM PRDX6 IGFALS IMPA1 CPLX1 B4GALT6 MYOC MOB1A EPHA5 CD200 UNC5D GLIPR1 FJX1 IBSP RABEPK SERPINA3 CA11 CHIT1 S100A6 FCN3 HAGH CBR3 UXS1 UBASH3B ECH1 LRP11 MAX TAX1BP3 NDRG3 CPZ MASP1 CFHR4 EPHA10 PECR COL3A1 LGALS4 PUS1 LRRTM4 CCL4L1 ARF4 PIGR MSR1 CEL MCL1 ERBB3 SELPLG NT5C2 SPINK6 RALB STAT6 ANGPTL1 CD48 NOTCH1 COMT PPIE GLYAT BTD SOST S100A12 LGALS9 CELA2A TAGLN ACYP2 SERPINB8 IHH LGMN CD274 LRP8 GRAP2 MUSK HPGDS PSAPL1 BMPER TNFRSF21 TPSAB1 TWF1 CETN3 RIGI GFER SCUBE1 MAPRE2 CRP PSME2 S100A7 FCN2 CLIC5 VWA2 KLK3 PDE5A ANXA11 IGFBP3 STIM1 FETUB HTATIP2 PTGR3 LYPD3 FOXJ2 IFI16 GSTO1 NME4 HSPB1 NANS ETFA LRRC4C CD300C PTPRU MMP10 RARRES1 CD72 B3GNT8 ST3GAL6 GZMM NQO1 ZFAND1 CA13 MTRF1L ITIH4 FOLH1 SARS2 TLR3 MAP2K1 UST CTRB1 OLFM1 CARD9 SEMA6B APOH GNMT GNPNAT1 TPP1 POLM SPINT3 PRPSAP1 PDCD6IP INHBC IGFBP6 NAAA ART4 DKKL1 IDH1 CRYBB1 IFNGR1 DNAJB1 TMEFF1 PREP NPL CFL2 G3BP1 PSG4 CLEC12A GM2A PSG9 LCP1 EFS PCSK1 CCL22 LRP10 SERPINF2 BOLA1 SNUPN PLOD3 PRMT3 DTX3L CCL5 APRT TFPI2 TMEM9 RETN TGM2 RNASE4 MGAT2 FCGR2B MVD CTSS CCN4 TNFSF12 SPP1 PTPRS ADAMTS13 PTK7 HIBCH GNLY BST1 ACVRL1 XPNPEP1 NAPG CILP2 FAM151A NMT2 MST1 HGF SERPINA5 DNPH1 DUSP28 PLAAT2 PPIL1 EBI3 CHST12 MIA AS3MT GBP2 IL18R1 MYBPC1 ITPKA PGM1 ASAH2 AKR1A1 TEK VPS26A SRGN CADM1 RAB2A SCG3 CASS4 NETO1 PDGFD COL6A3 NELL1 LECT2 PNP LIFR NDE1 MAGI2 ACADM CCL17 GATM CST3 CYTL1 NTNG1 S100A4 IL2RB TIMP2 ESM1 PGLYRP1 FLII FOXO3 IL27RA CNTN1 TMEM132D CCS DNER CCM2 PLEKHA1 EFNB2 DTD1 KLK8 IL36R COL10A1 TXNDC5 GPT UNC5B FCN1 NPTXR COL18A1 TNFRSF17 ACY1 RNASE3 CDKN1B SNAP29 GZMB FAP CD209 CDCP1 BCL10 APOA5 LOXL3 DPEP1 LRRC15 ARHGAP45 POFUT3 TGM3 SDF2 MTHFD2 CHAD SRA1 HBEGF UGT1A6 NMT1 POGLUT1 H1-10 SFTPD NEGR1 SLAMF6 DDOST ACADSB TNFRSF6B GOLM1 ALKBH3 GLRX3 LRP12 IFNAR1 METTL24 MPPED2 DBI GMPR2 NFKB1 MAP1LC3A GALNT3 SEPTIN11 PLXNA4 PLXDC2 SCGN BPNT1 VTA1 FGFBP3 RFK ECM1 SCARA5 GAA PSG3 EPHA2 FOLR2 SELENOW DNAJB14 IFNL3 KLKB1 TREM2 HSD17B14 SCO2 SERPINF1 EIF1AD COL6A1 OPCML DLK1 IL16 RECQL MAP2K3 CDHR5 NNMT GP5 SFRP1 HSPG2 EPHA4 CXCL12 SEMA3C GALNT13 MTFR1 REG4 HAVCR1 HRG SMOC2 SPINK2 PRSS2 CFH MUC16 ACAN FRZB CXCL1 IL12RB1 CXCL10 PACSIN3 CRISPLD2 GZMK CNRIP1 SHBG RRM1 EGFR CTRB2 CPOX MANEA PLEK INPP5B GFRAL RAD51D GPCPD1 FCRL6 AKR7A2 LHB PCNP CRYGD IL11RA IL22RA2 PCSK7 PELO CLN5 LSAMP ENGASE ISOC1 PDLIM1 PDCD1LG2 MAPRE1 PROS1 CAMK2D ELMO1 MPO ARSB LINGO1 PYY PRXL2A LDLRAP1 SV2A LDHA BPHL ENPP5 GUSB RBP1 CEMIP2 SWAP70 B4GALT2 ALPG ADAMTS5 C3 COLEC11 ARPC1B SH3BGRL3 GDF15 PTHLH GLRX CSK APOL3 GREM2 SELP COLEC12 MSMP TIMD4 CSF2RB RMDN1 EPHB4 IL17B DPT IFNLR1 COLGALT1 GCDH NME2 SECTM1 ALOX15B ANXA4 CHMP2B IL10RB CHGB FGL2 MAPK8 GLIPR2 LDHC DCTD SPATA20 NAGPA CLSTN1 SERPINB13 MFGE8 ADH1C PCBD1 ADH7 MLYCD CXCL16 ATOX1 DDT ITLN1 DSG2 ERO1B YWHAE APCS ADH5 SLITRK6 BCAM ALDH3A1 CNTN4 LEAP2 MPST C1QC TNFAIP8 MATN4 INHBA ICAM5 QDPR CCL15 DKK1 TWSG1 CCL23 PSMB4 XRCC4 ASPN SAA1 ACADVL GGH SPINT2 KCNAB2 ADH6 MET SERPINA4 ENPP6 JUND FCRL1 B3GLCT PCDH10 CTSD FCRL3 TIGIT ADK PIK3CG MLN MX1 RRM2B AP2A2 TYRO3 APOC1 NAGLU TRDMT1 CD300A PLTP CA12 MAD1L1 NPNT SVEP1 PRDX3 EPHB2 PAM LY9 GMFG SPINK5 COL2A1 ESS2 PPP2R5A RTN4R ST8SIA6 TES RNPEP DECR1 C1R SEC22A H6PD CKMT1A BLVRB ENTPD5 TGM4 FGFBP1 CALCOCO2 DLK2 CHST15 SORCS1 SIRT3 CMBL AGRN OLFM2 POSTN CNTN2 FGFRL1 AGRP ROBO2 CST5 CNTFR UBXN2B B3GALT6 GDI2 CHST4 ASRGL1 TLL1 DEFB104A BID GSTT1 RGMA F11 PPCS C6 REG3A IL15RA CTSV LYPLAL1 PKP2 LARGE1 THBS4 INSL5 CR2 STX8 LMAN2 CD46 SRL IL1RN ICAM4 C1QTNF9 SCUBE3 ADI1 ALDH6A1 THSD1 IGLON5 ADAM22 DARS1 S100A14 NOTCH3 DHX58 MAP3K3 SELE HADH LTF FAM162A SBDS PLA2G12B FCMR ANXA2 KDR CNDP1 PGLYRP3 AMY1A REG1B ELANE CYB5A ERAP2 IL6ST POR NFU1 ADAMTSL2 CPXM1 TARS1 NTF3 UBE2C GSS SIRPA ASF1A GREM1 MTHFD1 AIF1L COL15A1 MAPK13 LCT APMAP GDF7 COL6A2 CXCL5 PROC CRTAC1 ATRN FSTL3 BMP7 GSN ENO3 DNAJC27 ADM2 AMIGO2 DTYMK NRXN3 SIGLEC1 HSP90B1 SNCA DNAJB11 TNFRSF1B CLEC11A MMP1 S100A16 DOK2 TEC PAICS HEXIM1 LIPN ADIPOQ PLA2R1 KL PARVA QPCTL ANTXR2 AHSG KRT5 RET ECI2 FBP1 CHGA GLCE MCF2L LMAN2L SCGB3A1 SIGLEC6 CNTN5 DLD FGF2 LGR4 PPA2 ACAP2 SPINK4 CAPG CRISP2 HOMER2 CPNE1 ABLIM3 LILRA6 CHST11 IL1R2 NRCAM PTEN STAMBPL1 HYAL1 CD5L HPCAL1 ADH4 PGP OMG PKDCC NTM PSMD9 NLGN2 CRABP2 PENK MGP TMEM106B ATXN3 PLXND1 DLL1 USP15 A4GALT BPNT2 MMP7 VEGFC TG GCKR PXDN FTCD ARB2A FABP2 ARSK RAB21 GMDS GSTA1 CPLX2 PI3 PPID RCN1 IVD CST4 IL6R PCOLCE2 SAT2 NT5C3B CALB2 RNASET2 IGLL1 KLRB1 NUDT9 BDNF CASP3 LGALS3 ADH1A PF4V1 F5 AARS1 C1RL ARG2 ADA2 FAM20B CRIPTO SIRPB1 TREML1 CSRP1 ISCU PRSS8 DYNLL2 AGFG1 MINPP1 TNFSF8 TFF1 NFASC CDH17 DECR2 DKK3 SLITRK1 IDI2 APOF FABP1 LAP3 AKR7A3 FGL1 IL17RD ACP1 ART3 KIAA2013 ARHGEF25 HDGF GABARAPL2 B3GAT3 FABP4 NEO1 GUCA2B NT5DC3 SERPINB1 RPS6KA1 CHST9 TLE5 ACBD6 DDC SERPINA10 ADGRF5 PRSS1 NPTX2 BPIFB1 FGF23 ANKRD27 FKBP2 UNC5C AOC1 TMEM132C MMP9 CDON EGLN1 NID2 RAB22A PRSS57 NCR1 THYN1 BOLA3 CYB5R2 CCL21 SELL LAG3 MGAT1 DEF6 BIN1 FN1 CHKB PRG3 NAXE PRPSAP2 CTSF ISG15 HHIP MCEE ZG16B SDSL PMEL CPB1 APOBEC3G IL5RA SPHK1 KLK14 SORD CFHR1 FGG TALDO1 MESD CTSB PZP PDGFRB BDH2 PLXNA1 APOE LRP4 PPT1 PIANP AKR1C4 SPOCK3 TPI1 VWC2 CLINT1 BMP1 GPX7 SH3GLB2 IGFBP5 SDCBP2 FSTL4 CTSE TK2 SAA2 CLEC4C DTD2 ALAD KYAT3 GLO1 FH LAYN CTSH ARSA EFNA3 CLEC4G CREG1 IGFBP1 MMP16 NUCB1 C5 SEMA4D GIP PLXNC1 HBQ1 OLFM3 MYOM2 VTN TRIM3 GRN WFDC2 LRIG3 AP1G2 KIAA1549L GBP1 DAPP1 IL22 TNFRSF1A ANGPT1 MTPAP SPARCL1 MFNG SERPINA12 TNR TMEM132A MAPK9 IL20RA GCA HGD NECTIN2 CBLN4 OMD ST13 PRSS22 CINP ACSF2 LCN1 OXSM CMPK1 B4GALT1 HSPA13 CD33 ESD DPY30 PYGL A2ML1 SPART NAE1 MMAB BPIFA2 PDCD5 CALCB NPPA PRKCB ARL3 ASPH SUB1 SULT1C2 RARRES2 SERPIND1 KLK7 FAM20A REG3G YWHAB CCL27
